Paper: PMC4655267
Gene lists read by software from the paper's tables and supplementary files (Rummagene). Names were converted to human gene symbols, whatever the organism studied; row order is not kept.

Column: DM2015-951532.nxml--Markers
Genes (8): IL6, IL1B, CCL2, IL2, EGF, IL10, IL4, VEGFA
